Paper: PMC5045715
Source: Rummagene, which extracts columns of genes from supplementary tables. Genes are given as human symbols even where the study used another organism, and not in the table's order.

Column: NIHMS69640-supplement-Supplementary_Tables.xlsx-STable4-Supplementary_Table_4_Genes_with_50_somatic_nonsense_mutations_in_TCGA
Caption: different features contributed to NMD (p < 0.05, RF permutation test; features listed in **Supplementary Table 1 and 2**)
Genes (65): FBN2, APOB, FLG2, LRP1B, TP53, PKHD1L1, NSD1, VHL, CSMD3, STK11, PAPPA2, USP9X, AHNAK, SMAD4, DCHS1, ATM, CDH1, FAT4, AHNAK2, PIK3R1, TSHZ3, MAP1B, PTEN, PBRM1, DNAH8, PODXL, VWF, RYR1, MAP3K1, ASXL2, MKI67, C6, ZFPM1, ZFHX3, NF1, PHF2, RYR3, PRB2, GATA3, BRCA2, EP300, ALMS1, ASH1L, ZNF292, FLG, TBP, LRP1, VPS13C, BAP1, APC, ZFHX4, SPTA1, USH2A, NOTCH2, RB1, ATRX, NOTCH1, KDM6A, CUBN, MGA, YLPM1, CIC, MUC5B, CREBBP, ARID1A
